Source: Rummagene, which extracts columns of genes from supplementary tables. Genes are given as human symbols even where the study used another organism, and not in the table's order.

Genes (10): CCL2 CCL5 IL10 IL13 IL17A IL2 IL4 IL5 IL6 IL7
Column: 12879_2019_Article_4130.nxml--Cytokines
Caption: 19 inflammatory factors in healthy check-up paticipants, CHB patients and HBV-related cirrhosis patients (Table **2**)  Cytokine levels in patients with NHC, CHB and HBV-related cirrhosis (pg/mL)CCL5MIP-1βMIP-1αIL-2IL-5IL-4IL-6IL-7IL-8IL-10IL-1βIL-12IL-13IL-17G-CSFGM-CSFIFN-γMCP-1TNF-α

Paper: PMC6567396
